Gene lists read by software from the paper's tables and supplementary files (Rummagene). Names were converted to human gene symbols, whatever the organism studied; row order is not kept.

Genes (7): ERG, GAPDH, HOXA10, HOXA5, HOXA9, LCOR, SPI1
Column: cells-11-01915.nxml--Gene_Name
Caption: Mississauga, ON, Canada and analyzed by FlowJo software (version 10.8.0; BD, Mississauga, ON, Canada). (**Table 5**)  Antibody DetailsCD34CD31FLK1VE-cadherinCD45CD43CD235a

Genes (5): HOXA10, HOXA5, HOXA9, LCOR, SPI1
Column: cells-11-01915.nxml--Human_DNA
Caption: Mississauga, ON, Canada and analyzed by FlowJo software (version 10.8.0; BD, Mississauga, ON, Canada). (**Table 5**)  Antibody DetailsCD34CD31FLK1VE-cadherinCD45CD43CD235a

Genes (7): CD34, CDH5, GYPA, KDR, PECAM1, PTPRC, SPN
Column: cells-11-01915.nxml--Antigen
Caption: Mississauga, ON, Canada and analyzed by FlowJo software (version 10.8.0; BD, Mississauga, ON, Canada). (**Table 5**)  Antibody DetailsCD34CD31FLK1VE-cadherinCD45CD43CD235a

Paper: PMC9221973
